Paper: PMC4381956
Gene lists read by software from the paper's tables and supplementary files (Rummagene). Names were converted to human gene symbols, whatever the organism studied; row order is not kept.

Column: v1.xml-Table_1-Antigen
Genes (6): CTLA4 TNFRSF8 CD52 ERBB2 VEGFA EGFR
